Gene lists read by software from the paper's tables and supplementary files (Rummagene). Names were converted to human gene symbols, whatever the organism studied; row order is not kept.

Genes (309): ABCA13, ACSL1, ACSM1, ACVRL1, ADAM23, ADAM9, ADAMTS2, ADAP2, ADGRG1, ADGRG5, ADM, AIF1, AIM2, AIRE, ALAS2, ALOX15, ALPL, ANKRD22, ANXA2, ANXA3, APOA4, APOB, ASGR1, AZU1, BASP1, BCAT1, BCL2A1, BCL2L1, BCL2L15, BCL6, BMX, BPI, C1QA, C1QB, C1QC, C2, C3AR1, C4BPA, CA4, CA6, CACNA1E, CACNB4, CALHM6, CAMP, CARD16, CASP5, CATSPERB, CCDC78, CCR2, CCR3, CD14, CD163, CD177, CD180, CD24, CD300E, CD36, CD86, CEACAM5, CEACAM6, CEACAM8, CEBPA, CEBPE, CENPK, CES1, CHIT1, CHRM3, CLDN18, CLDND2, CLEC10A, CLEC4D, CLRN1, CNGB1, CNTNAP3, COL17A1, COL1A2, COX6B2, CPT1A, CPVL, CRISP2, CRISP3, CST3, CSTA, CTSG, CTSL, CXCL16, CYSTM1, DAAM2, DBH, DEFA1, DEFA1B, DEFA3, DEFA4, DMBT1, DMTN, DOCK1, DOCK4, DOK6, DUOX1, DYNLT5, DYSF, ECHDC2, EGR1, ELANE, EPB41L3, EPB42, EPHB2, ERG, EVA1C, FABP1, FBN2, FBXO7, FCAR, FCER1G, FCGR1A, FCRL6, FKBP5, FLT3, FOLR3, FPR3, FZD1, GASK1B, GATA1, GFI1, GIPR, GLDC, GNLY, GOLGA7B, GPBAR1, GPER1, GPR27, GRN, GSDMB, H2BC18, HLA-DQA1, HLA-DRB1, HMOX1, HRH4, HTRA3, IDO1, IFI27, IFI30, IFI44, IFI44L, IFIT1, IFIT1B, IFIT3, IFITM3, IGLL5, IGSF9B, IL1B, IL1R2, IL1RN, IL34, IL5RA, INHBA, INSC, JCHAIN, KCNH7, KLF4, KLRC3, KLRF1, KREMEN1, KRT20, KRT72, KRT73, KYNU, LCN2, LGALS1, LGR6, LHFPL2, LILRA3, LILRA5, LILRB4, LMNB1, LTF, LY6E, MAFB, MANSC1, MARCKS, MARCO, MARVELD1, MCEMP1, MERTK, MGAM, MGST1, MINAR1, MMP8, MMP9, MPO, MS4A3, MS4A4A, MSR1, MUC13, MUC2, MYBL1, MYO16, MYO7A, MYOF, MYOM2, MZB1, NAIP, NAMPT, NFIL3, NICOL1, NKD1, NLRC4, NPC2, NRG1, OAS1, OLAH, OLFM4, OLIG2, OLR1, OPLAH, OR2W3, ORM1, OTOF, PBX4, PCDH1, PCOLCE2, PDE3A, PDK4, PI3, PIGR, PLBD1, PNMA3, PROK2, PRRG4, PRRT4, PRTN3, PTPRO, PZP, QPCT, RAB32, RBP7, RGS9, RNASE1, RNASE3, RNF182, RNF43, RPH3A, RSAD2, S100A11, S100A12, S100A8, S100A9, S1PR3, SAXO2, SCART1, SDC3, SELENBP1, SEMA6B, SERPINB2, SERPING1, SHISA4, SIGLEC1, SIGLEC8, SLC16A14, SLC25A39, SLC26A8, SLC29A1, SLC2A14, SLC2A3, SLC2A5, SLC4A1, SLC6A8, SLITRK4, SMPD3, SNCA, SOCS3, SPNS3, SPR, ST14, ST8SIA6, SUSD2, SUSD4, SYN1, TARM1, TCN1, TCN2, TIMP1, TLR5, TLR7, TMEM176A, TMTC1, TNFAIP6, TNFRSF17, TNFSF13B, TNS1, TPST1, TRIM58, TTC16, TUBB2A, TVP23C, TVP23C-CDRT4, TXN, TXNDC5, UBE2J1, UGT2B11, UTS2, VCAN, VNN1, VSIG4, WDFY3, ZDHHC19, ZNF608, ZNF683, ZNF703
Column: pone.0215477.s003.xlsx-DeseqSignificativeResults-Unnamed_1
Caption: found 331 genes with significant differential expression before and after medication (Padj value <0.01) (**S2 Table**)  Differential expression in the male weight gain group before and after 3 months of antipsychotic medication.(XLSX)  Click here for additional data file

Genes (12): ABCA9, CAVIN1, CCDC68, DNAJC5B, IGF2, INS-IGF2, KDR, KLHL35, MYBPC2, OR56B1, SYBU, TRIM61
Column: pone.0215477.s008.xlsx-yellow4-Symbol
Caption: BMI changes but we did not find a functional enrichment of BMI related functions (**S7**)  WGCNA results with male samples.(XLSX)  Click here for additional data file

Genes (16): ACVR1C, AKAP3, APLF, BTN1A1, EFCAB10, FAM184A, GREM2, PRPH2, RAB41, RLN2, SAC3D1, TEN1, TRMT61B, ZNF284, ZNF418, ZNF784
Column: pone.0215477.s008.xlsx-mediumorchid-Symbol
Caption: BMI changes but we did not find a functional enrichment of BMI related functions (**S7**)  WGCNA results with male samples.(XLSX)  Click here for additional data file

Genes (92): ACTA1, ADAM33, AGAP4, AKR1E2, ALB, ANLN, ANO7, ANTXRL, ARFGEF3, AURKB, B4GALNT3, BCL2L15, BEX1, BMP2, C1orf226, C3orf80, CAPN11, CD34, CIT, CLDN12, CLDN18, COA6, COL23A1, CRISP2, CYP4F2, DEUP1, DLL1, DOC2B, DYNLT5, DZIP1L, EMILIN3, FBN1, FBXO43, GPR176, GPR84, GXYLT2, HMGA2, HOXB6, HTRA3, HTRA4, INAVA, INHBA, IQGAP3, ITGA9, KBTBD12, KCNK5, LMOD1, LPO, LVRN, MATN2, MLNR, MST1R, MUC6, NAV2, NEIL3, NXF3, OR6K3, OR6N1, PAQR5, PCOLCE2, PLCH1, POPDC1, PRC1, PROM1, PRRT4, PRSS12, PTH2R, RMI2, RRM2, SCN8A, SCNN1A, SDK1, SDR16C5, SERPINB10, SHANK3, SLC27A2, SLC28A3, SMIM24, SPAG5, SRCIN1, SRPX, STOX2, SUCNR1, SULT1C4, SV2A, TACSTD2, TARM1, TMEM52B, UPK1A, UPP2, WNK3, ZCCHC12
Column: pone.0215477.s008.xlsx-cyan-Symbol
Caption: BMI changes but we did not find a functional enrichment of BMI related functions (**S7**)  WGCNA results with male samples.(XLSX)  Click here for additional data file

Genes (50): ACOT11, ACSM3, ADAMTS8, ALDH1A3, AOC1, C7orf57, CALHM1, CCL23, CCT6B, CELF4, CNKSR3, CNTN4, CYP7B1, DAB1, EFNA1, EFNA3, EPN3, ERBB4, FAM151A, FRRS1, GNB3, GOLGA6L4, GOLGA8K, GPHRA, GPR82, HES1, HSD3B7, IL34, IQCJ-SCHIP1, KLHL41, KLK14, LIPJ, MSLN, MYCT1, NIM1K, OIP5, PAX2, PLAAT5, PMP22, SCHIP1, SLC16A14, SLC47A1, SLC7A8, SRGAP3, SYCP3, TAS2R14, TFF3, TMEM132B, TMEM150C, UGT2B28
Column: pone.0215477.s008.xlsx-white-Symbol
Caption: BMI changes but we did not find a functional enrichment of BMI related functions (**S7**)  WGCNA results with male samples.(XLSX)  Click here for additional data file

Genes (96): ADAMTSL1, ADAMTSL3, ARL4D, ARR3, ASPHD1, BMP4, BRI3BP, C1S, C1orf115, C9orf43, CA13, CCDC3, CD1A, CDKN2A, CHAC2, CHRM5, CPLX2, CYP2J2, CYP3A7, CYP3A7-CYP3A51P, DDR2, EFCAB11, EFCAB6, EHF, EHMT1, FAIM, FAM186B, FBXW10B, FGF8, FHL2, FRMD5, GDPD2, GDPGP1, GGH, GNRHR, GOLGA8M, GSTO2, IGSF22, IL19, INPP5J, KAZALD1, KCNA2, KCNE5, LHFPL7, LURAP1L, MAJIN, MDP1, MET, NEURL1B, NOTCH3, NTN1, NUDT17, NUDT7, NUP62CL, OSGIN1, PACRGL, PCSK1, PDE11A, PLA2G10, PLEKHD1, PLP1, PRTFDC1, RNF212B, ROPN1B, SEC14L6, SEPTIN3, SGCG, SOAT2, SPA17, SPARCL1, SPATA22, SPR, SPTLC3, SWI5, SYN3, TEX12, TGM1, TIMD4, TMED6, TNFSF11, TRIM16, TRIM72, TSPYL6, TTC23L, TYW1B, UBE3D, USP43, VXN, WWTR1, XCR1, XYLB, ZDHHC15, ZNF223, ZNF415, ZNF665, ZSCAN10
Column: pone.0215477.s008.xlsx-pink-Symbol
Caption: BMI changes but we did not find a functional enrichment of BMI related functions (**S7**)  WGCNA results with male samples.(XLSX)  Click here for additional data file

Genes (19): ADAMTS2, ALOX15, AZU1, BICDL2, CNTNAP3, CTSG, DAAM2, DEFA1, DEFA1B, DEFA3, DEFA4, DHFR, ELANE, HBG2, IGLL5, MPO, PRTN3, SEMA6B, SIGLEC8
Column: pone.0215477.s005.xlsx-DeseqSignificativeResults-Unnamed_1
Caption: male and female no weight gain groups, and the female weight gain group (S3, **S4**)  Differential expression in the male no weight gain group before and after 3 months of antipsychotic medication.(XLSX)  Click here for additional data file

Genes (70): ACSM1, ADAMTS2, ALOX15, ANKRD22, APOL4, ART3, ATF3, BATF2, C4BPA, CACNG8, CD274, CLC, COL1A2, COL3A1, CXCL10, CXCL9, DAAM2, DCN, DHRS9, EPSTI1, EREG, ETV7, FGFR2, GBP1, GBP4, GBP5, GBP6, HBG2, IDO1, IDO2, IFI27, IFI44, IFI44L, IGFBP5, IGLL5, IL31RA, IL33R, IL34, IL5RA, JCHAIN, KLK1, LAMP3, LIPM, MINAR1, MZB1, OLIG2, P2RY14, PARP14, PDE3A, PRSS33, PRSS41, PSTPIP2, RSAD2, SEPTIN4, SERPING1, SIGLEC8, SLC29A1, SMPD3, SMTNL1, STAC, THBS1, TNFRSF17, TPPP3, TRPC6, TXNDC5, UGT1A6, UGT1A7, UGT1A9, UGT2B11, WARS1
Column: pone.0215477.s006.xlsx-DeseqSignificativeResults-Unnamed_1
Caption: female no weight gain groups, and the female weight gain group (S3, S4 and **S5**)  Differential expression in the female no weight gain group before and after 3 months of antipsychotic medication.(XLSX)  Click here for additional data file

Genes (97): ADH4, AFF2, ANKRD18A, ANLN, ANOS1, ANTXRL, BCL2L15, C12orf56, C3orf80, CALN1, CAPN13, CATSPERE, CHST1, CIB2, CIT, CKAP2L, CLDN18, CLRN1, CMTM8, COL17A1, DEPDC4, DNAH10, DNMT3B, DYNLT5, DYTN, DZIP1L, ELL3, EMILIN1, ERG, FAM229B, FBN1, FBXO43, GDF15, GJB6, GLDN, GLUD2, GNG12, GPR84, GPRC5B, H3C13, HMGA2, HSPA4L, HTRA3, HTRA4, INAVA, IQGAP3, ITGA7, ITGA9, KCNMA1, LGSN, LOXL1, LPO, LYLDT1, M1AP, MCHR1, MYO10, NAV2, NEIL3, NKAIN2, NOS1AP, NXF3, OR6K3, OR6N1, PCOLCE2, PIWIL4, PLOD2, PRRT4, PTX3, RAB13, RANBP17, RRM2, SAXO2, SCARA5, SERPINB10, SHROOM4, SLC28A3, SLC2A5, SPATC1, STOX2, SUCNR1, SUN3, SYCP3, TACSTD2, TARM1, TFF3, TLN2, TMC1, TMEM132C, TMEM212, TMEM52B, TMT1B, TRIM40, UPP2, VEGFC, VEPH1, VWA5B2, ZNF250
Column: pone.0215477.s009.xlsx-greenyellow-Symbol
Caption: but we did not find a functional enrichment of BMI related functions (S7 and **S8**)  WGCNA results with female samples.(XLSX)  Click here for additional data file

Genes (24): ADAM32, ADCY6, CALD1, CELF5, CLDN2, DLL4, GPNMB, KCNJ11, LHFPL6, LRP12, MAOB, MYEOV, NCKAP1, NTNG1, PLXNB3, PROS1, RAB6B, RBPMS2, RNF208, RYR2, SAMD14, TMEFF1, WASF3, XRCC2
Column: pone.0215477.s009.xlsx-skyblue3-Symbol
Caption: but we did not find a functional enrichment of BMI related functions (S7 and **S8**)  WGCNA results with female samples.(XLSX)  Click here for additional data file

Genes (114): ABCA13, ADAMTS2, ADORA3, ALOX15, ANKRD30BL, APOA4, ATP2C2, AZU1, BHLHA15, BPI, C1QB, CA1, CAMP, CD177, CD24, CEACAM1, CEACAM5, CEACAM6, CEACAM8, CEBPE, CHIT1, CLC, CLDN18, CMPK2, COL17A1, COL3A1, CPT1A, CRISP2, CRISP3, CTSG, DAAM2, DEFA1, DEFA1B, DEFA3, DEFA4, DERL3, DYNLT5, ELANE, EMP1, ERG, F2RL2, FLT3, FPR3, GLDC, GPER1, HBD, HERC5, HES4, HP, HTRA1, HTRA3, ICAM4, IDO1, IFI44, IFI44L, IFI6, IFIT1, IGFBP5, IGLL5, IL5RA, INHBA, ISG15, JCHAIN, KCNK17, KLHL14, LCN2, LRRN3, LTF, MANSC1, MMP8, MOCS1, MPO, MS4A3, MSR1, MUC2, MX1, MZB1, OAS3, OLAH, OLFM4, OLIG2, OLR1, PDE3A, PDK4, PLA2G2A, PRSS33, PRSS41, PRTN3, RAB44, RNASE1, RNASE3, RSAD2, S100P, SDC1, SEMA6B, SEMA6D, SERPINB10, SIGLEC1, SIGLEC8, SLC29A1, SMTNL1, SPACA3, ST14, TARM1, TCN1, TCN2, THBS1, TMEM52B, TNFRSF17, TPST1, TSPAN8, TXNDC5, UGT1A1, XAF1
Column: pone.0215477.s004.xlsx-DeseqSignificativeResults-Unnamed_1
Caption: found 119 genes with significant differential expression before and after medication (Padj value <0.01) (**S3 Table**)  Differential expression in the female weight gain group before and after 3 months of antipsychotic medication.(XLSX)  Click here for additional data file

Paper: PMC6464344
